Source: Rummagene, which extracts columns of genes from supplementary tables. Genes are given as human symbols even where the study used another organism, and not in the table's order.

Genes (12): ACO1, CYBRD1, FLVCR1, FTH1, FTL, HEPH, HFE, IREB2, LCN2, SLC11A1, SLC40A1, TFRC
Column: 424_2017_Article_1944.nxml--Protein
Caption: Macrophages express a range of factors mediating iron uptake (summarized in the Table **1**)  Selected proteins involved in macrophage iron handlingTFRCHFESLC11A2CYBRD1e.g. STEAP4SLC22A17LCN2SLC11A1ACO1IREB2FTHFTLSLC40A1HAMPHEPHHRG1FLVCR1

Paper: PMC5362662
